Gene lists read by software from the paper's tables and supplementary files (Rummagene). Names were converted to human gene symbols, whatever the organism studied; row order is not kept.

Genes (7): IL10, IL13, IL17A, IL2, IL4, IL5, IL6
Column: EMS219129-supplement-Data_File_S1.xlsx-Fig_S5B-S5B_Cryopreserved_NHP_PBMCs_were_stimulated_as_described_in_panel_S5A_then_media_was_assayed_for_cytokines_by_the_bead-based_LEGENDPlex_kit

Paper: PMC7619511
